Source: Rummagene, which extracts columns of genes from supplementary tables. Genes are given as human symbols even where the study used another organism, and not in the table's order.

Genes (14): ATF4, BRCA1, EGR1, EP300, ESR1, HDAC2, HIF1A, JUN, NFKB1, RELA, SP1, STAT3, XBP1, ZFP36
Column: BMRI2022-5137301.nxml--Key_TF
Caption: Potential transcription factors involved with the CXC chemokine-VEGFA network in COAD patients were identified (**Table 1**)  Key regulated factor of CXCL and VEGFA in COAD (TRRUST)RELANFKB1ZFP36XBP1HDAC2SP1ATF4EP300BRCA1ESR1HIF1AEGR1STAT3JUN

Paper: PMC9553499
